Paper: PMC4530945
Gene lists read by software from the paper's tables and supplementary files (Rummagene). Names were converted to human gene symbols, whatever the organism studied; row order is not kept.

Column: pone.0134409.s002.xlsx-pepFDR1_3ICRPep_21115_Final_2_0-Gene_Name
Caption: are summarized in Table 4. Peptide-level detail for all thirty-nine proteins is provided in **S1 Table**  Characterization of each peptide identified to infer the identity of the 39 Ric-3-promoted α7-nAChR-associated proteins reported in Table 2.“Group number” lists all proteins, 1 through 39, in the order in which they were grouped by ProteoIQ during analysis. Only Top and Co-Top protein identifications, i.e. only proteins identifications that can account for all peptide information within a protein group, were analyzed. For all 39 identified proteins, all Top and Co-Top identifications were either different isoform entries for protein products of the same gene or alternative database entries. Uniprot accession numbers, protein names, and gene names are provided for each Top and Co-Top entry. Also described per Top and Co-Top entry are probability score, protein score, the number of unique peptides identified, and sequence coverage. The observed mass to charge (m/z), charge (z), ion score, peptide sequence, and possible modifications are listed for every peptide identified for both Top and Co-Top entries. For analysis, replicate samples were assigned replicate numbers 1 through 5. Each peptide identification is listed separately for each replicate number in which the peptide was observed.(XLSX)  Click here for additional data file
Genes (38): ITPR1 CANX NCOA4 UBA1 RCN3 HYOU1 ADD3 DNAJB11 ARHGEF17 KRT75 TRMT1L CCT5 MTDH CALCOCO2 OPTN FLAD1 ANGPTL2 PPIA FTL NT5E STOM KANK2 TAX1BP1 SUN2 PXDN DPM1 LMO7 ARF4 BTBD2 ATG9A PTPN14 KRT15 CCPG1 CALR SSR3 PRKAR1A RBM33 KRT84
